Paper: PMC8104960
Gene lists read by software from the paper's tables and supplementary files (Rummagene). Names were converted to human gene symbols, whatever the organism studied; row order is not kept.

Column: elife-64711.nxml--Symbol
Caption: B vs V comparisons, while none were detected between the V and BD groups (**Table 1**)  Differentially expressed genes between the B, BD, and V groups.Chromosomal location, fold change (log2), and adjusted p-value are indicated. Genes that are common in the B vs BD and V vs B comparisons are underlinedBD vs BFGGFGAFGBHES1NR4A1SOCS3ZFP36V vs BCTGFJUN
Genes (9): CCN2, FGA, FGB, FGG, HES1, JUN, NR4A1, SOCS3, ZFP36
